Paper: PMC8744679 (part 1 of 2)
Source: Rummagene, which extracts columns of genes from supplementary tables. Genes are given as human symbols even where the study used another organism, and not in the table's order.

Column: supp_gr.275437.121_Supplementary_Table_2.xlsx-Interface_hotspots-Gene
Caption: Supplemental Material
Genes (300): CIC KMT2D ETV6 S100A3 MAPK1 TNFRSF14 EP300 NOL4 MAP3K1 PMS2 PUM3 FOXA1 BRD4 XPO6 INMT SDHAF2 EHMT1 AKT1 NSD2 CCND1 GLI1 THRA PCED1B SOCS1 TGFBR1 HOOK2 SMO FGFR2 PDGFRA BCOR SMARCD1 CCND3 INPPL1 CDKN2A PRKCI BRCA2 B2M NCOA3 DIS3 RICTOR CRNKL1 RIMS1 TBX3 CDK4 RXRA RIPPLY2 VPS37B BCL10 SDHA C6 CYP2C8 MYC RAD52 CTCF DNMT3B CHEK2 UCHL1 NT5C3A AR MED12 SPRED1 PIK3CA WDR73 FRMD6 FLT3 DHRS4 MET FOXO1 IDH1 RHEB CNOT9 RHOA ANKRD11 PDHA1 ARL16 FGFR4 MYCN CYSLTR2 PGR WHR1 MAP2K4 TROAP RPS6KA4 TACC3 SMARCA4 TRAF7 MAP2K2 STAT3 GATA3 TENT5D H3C2 SF3B1 KRAS SESN2 AXL RNF43 LYN GPRIN2 JAK1 IDH2 LRP1 EPHB1 CDH1 CHD3 MAPK7 AKT3 PCBP1 LAMC1 MARCHF10 ABCC10 BCL2L11 BCL2L12 PROCR TP63 RUNX1 ATP6V1B2 PIK3CD PIK3R1 ALK HGF RAF1 TGFBR2 SMAD3 SSBP3 EIF4A2 CUL3 CTNNB1 CEP63 RAD50 SPOP METTL14 MYD88 FH TP53 PPP6C CTLA4 ASXL2 PTEN RET KIT RTKN2 FGFR3 CD79B ARIH1 NRAS ARID2 ARID1B KMT2C PIK3CB CASP8 HSD11B1 ERRFI1 GNAQ VHL SETD2 IRF4 NOTCH1 TOP2B ARAF THSD7B UBE2D3 RAD51C H3C3 MAGOH ZBTB7A HNF1A FOXP1 PBRM1 XPO1 IRS2 PRDM14 PTPRS RB1 NFE2L2 IKZF1 PTPN11 MYOD1 EIF1AX ERBB2 MAGI2 H1-2 DNMT3A ARID1A POLE KIF26B IL7R RSBN1L PLK2 DDX28 DICER1 PPP4R2 UBXN11 ACVR1 RRAS2 ANKZF1 PAX5 DNMT1 PCDHA10 TUBGCP4 KNSTRN ATM PPP2R1A ASF1B TMEM147 GTF2I MYO9A RBM39 SMARCB1 APC PCSK5 CDKN1A CYP4A11 TGFBRAP1 H3-3A NOTCH2 EPHA7 CDKN1B NAP1L3 ERBB3 ESR1 STK11 IGF1R SRSF2 KEAP1 AMPD1 PIK3R2 SMAD4 MYT1L CBL SMAD2 MTOR MAP2K1 FUBP1 H3C10 ZNF649 KLF5 CIZ1 RIT1 ZHX3 SNRPD3 RINT1 ACP6 GNA11 KDR KDM6A TCF20 CFAP20 RPTOR RAC1 BRAF PANK3 CELSR1 TBX2 STAG2 JUN CBFB HRAS PAK5 CDK12 U2AF1 POM121 ERCC2 BCL2 CCT8 COBL OVGP1 SLC27A5 BCL6 RPL10L MED28 SOS1 GATA2 EGFR CARD11 NUP93 ACADS FGFR1 S100A8 SUZ12 FBXW7 EZH2 ERBB4 LRP5 MYO18A PTN EPAS1 PDPK1 RARA RBM10 SHB TRIM65 PIM1 CREBBP CANT1 ELOC ARID3A NFIC MEF2A KAT8 MAX

Column: supp_gr.275437.121_Supplementary_Table_3.xlsx-Hotspot-affected_network-Gene
Caption: Supplemental Material
Genes (1373): CUL1 CTNND1 PRKAR1A CSH2 NEK8 UBA52 RRM2B EWSR1 MXD3 VEPH1 SMAD2 TP73 KLK5 APBB1 FGFR2 NFE2L1 PCBD2 MAPK13 NHERF1 RGS4 ATP6AP1 GAB1 CALM1 PTPN12 PLEKHJ1 GFI1B MXI1 PLEKHA5 UNC45A SRRM1 KCTD5 BIK ARHGEF1 PPP2R1B PPP2R5A PPP2R3B GTF2H1 KPNB1 UBE2I UBR5 DTX3L TRAF1 D2HGDH BAG2 TAF1 HSP90AB1 ZHX1 ANXA7 MCM7 MCM2 SLA2 RIOK3 RPS6KB1 BCL2 BORA MAP3K5 CENPT MAPK14 NASP CDC6 PDE6D BTRC PIAS2 PLK3 JDP2 TIAM1 ETF1 CRELD2 CDC40 GYPA UFD1 FOCAD UBE2D2 BCL10 ITCH IGSF21 KRAS SH2B2 FBXO30 BCL2A1 NCOA1 STAG1 BCL2L2 VAV2 YEATS2 ALOX5 RNF111 HIPK2 SMURF2 ERBB4 PLAG1 YWHAB PIK3C2B UTP18 APBA3 MOCS2 MPRIP RGS14 SPI1 BAIAP2 PRMT1 CTNNBIP1 AGO2 APC PIK3CG CD2 CCND1 ARL3 PLSCR2 TF FGF23 RHOJ NR0B2 VRK1 RAC2 AATF ATF5 ZNF512B LAT STAT1 PTEN SNW1 SHOC2 FBXL5 WWOX PSMD8 DNAJB1 BAZ1A XRCC6 ARIH2 STK24 ATAD2 PEA15 ZBTB16 H2BC3 RAPGEF1 PRKRA ARHGEF4 PSEN1 GMNN CDC23 SERPINA1 BATF3 RPA2 SMAD7 PIAS4 UBXN1 CDC37 PNRC2 ZNF83 GFER ANTXR2 TNS1 CBL CDKN2B PAX8 RASL12 GRIP1 DCP1B FGF8 HSF2 HBZ NPY5R YWHAQ PIN1 KAT5 GNAQ ABTB1 NAA20 RBPMS BPGM COPS5 AKAP13 PLCB1 HIVEP1 NUCLEOLIN CLASRP SYK MYOD1 TERF2IP VAV1 DAAM1 SMURF1 MAGEA2 MYH9 JUNB PTPN11 CAMK2D PTMA LMO4 ERH GADD45GIP1 RPL28 SERPINB9 TP53BP2 UBA1 PRMT2 SNRPN KLF5 RNF31 PTPRG AIMP2 RB1 TNNT1 AP4S1 TP53BP1 NUDC ACSM5 SNAPIN CSRP1 RIC8A TNFRSF1A PRMT5 ANXA3 SMAD4 NAT2 WASL UBE3A TPT1 MAPKAPK2 RHOA NRG1 APBB3 HNRNPUL1 MAPK8IP2 TXK CRK NFE2 NR4A1 SETD1B E2F1 SMARCD1 ARHGEF6 PTPN18 STMN1 GRB2 TRAM1 RSPH14 ENO1 SNURF CAT RNF123 SMG7 PRKAA1 TK1 ANKS1A STRADA DNAJA3 NRAS SKP2 MDM2 CCDC106 RUNX1 USP7 HNF1A SUV39H1 ERLEC1 RPS6KA5 HPS4 FGF10 AARSD1 SH2D1A SGSM2 PHB1 TRAF2 NFKB1 TTC17 MAP3K3 APPL1 RPS6KA4 NUMB CDK5R1 LITAF MAP3K4 RHOBTB1 PTN ZC3H12A RGL2 ZCCHC10 CEP63 RHOD TRIM26 RBX1 ARHGDIA OXR1 TFIP11 UBE2B CNOT4 CFH TENM3 ASH1L TWIST1 CHAF1A GTF2I ARSF YWHAG CUL7 CCL18 CREB1 CAV1 LCK CDC25A FN1 PIK3CD HDAC7 TP63 SMO IGBP1 S100A4 DOK4 PLSCR1 ARHGEF15 MTA3 SMS PDE4DIP ECH1 EPS8 BAG6 ARL2BP LRATD2 CLTC FGF2 POLR1B RIOK2 CFL1 RPL8 PLCG1 SH2D3C AXIN1 DCN SIRT1 CNKSR1 WASHC4 GLI1 MYO9B H2AC21 SULT4A1 ZSCAN32 EID1 PLK1 RIPK2 RIN1 ANTKMT BRD7 NRIP1 PPP2R2B PPP6C TNFSF13 IFI16 BAIAP3 PNN CLU CHD3 LHX9 RAP2A STAP2 ELOC ARHGAP31 KANSL1 RMND5B CASP2 MAGEA11 NEDD4L TSG101 SP100 ZMYND11 EPSTI1 NPPA RAB34 PLEKHB1 NDUFS6 LATS1 TFF1 NEK2 NLK TRIM35 LUC7L2 WASF3 FES PIK3R3 RABGAP1L NIF3L1 HBA1 CYFIP2 CDKN2AIP FGL1 BCOR PSMA3 HNRNPC BRAF ITSN2 ANGPTL4 GTF3C1 PTGDS CCNH MT-CYB MYCN ERBIN TP53 CLIP2 GATA3 NCF1 BAD STX8 GTF2H2 SUPT6H LEF1 MAP4K1 SNCA NINL INPPL1 DLG1 UBB KIFC3 FOXP1 FKBP5 FEM1C CSNK2A1 TRIM24 PRDX4 PRKCZ SUMF2 MUS81 TMPRSS3 E2F4 DLG4 SH2B3 NPM1 EEF1A1 PRKCI HRAS MAPKAPK3 LAMA5 NUCB1 DEAF1 PRKD2 LZTS2 SOCS6 PPP6R2 SMAD3 SHC2 CCT5 LSM3 TLR3 PTPRF NTRK2 CBX5 VDR CTNNB1 TAF1D MCL1 H1-1 CHN1 DNAJB2 ST13 RTKN PCBD1 UBE2Z EGR1 BCL6 CASP8 ETS1 IDH1 FAM117B TRIP4 MAP2K4 PIDD1 RAB17 MSTO1 RARB ARRB2 CAPN1 NR1I3 FKBP1A EPO MCM3AP HSH2D XPO1 RPA1 NCOA3 SNX1 CCT7 POLR2L ARFGAP3 STAP1 USP33 GIT1 PHB2 MMS22L IQGAP1 SOS1 JADE1 RASSF5 TLE1 KRT18 WRN IARS1 BEX1 RIN3 KAT2A CDKN2D PCDH1 NFKBIB CCNE1 RASA4 MAP3K2 ZMYM2 IMMT PLA2G12A BCAS3 MAD1L1 TTC27 MUCL1 HDGF APOH SERPINA5 PPARA ZDHHC17 USP39 PRKCQ GMPR2 RRAS2 PKN1 SMAD9 PARP4 OGDHL EZR ABL2 ID1 EZH2 HSPA1A PIM1 RAB13 FADD SLA TEC JUP SRF LMO2 DPY30 SULT1E1 SBF1 SASH3 BCLAF1 EP300 AP1B1 DNAJB5 ZMYM3 ARL5B GRN AGO1 WEE1 CDH13 PDPK1 RASL10B RAB3B PRKAB2 RANBP9 CUL9 ANKRD28 EFNB3 XBP1 RNPC3 GATA2 MAX CDKN2A SYNJ2 NELFCD GAA SREBF1 TAF9 JUN FGF1 HBP1 ITIH3 CDK14 CFLAR TMSB4X SRR CHGB APOE TLR2 CDC27 RPL11 IFRD1 MORF4L1 DOCK1 FOXO1 HSPA9 NET1 CARM1 SMAD1 SNX9 TRIM62 GLRX5 SQSTM1 BEX2 CISH MAP2K3 MAP2K1 TAB2 RPS6KA6 CHFR DAXX UTP14A CFAP36 SETDB1 FLYWCH1 NUDCD2 MT-CO3 TENT5A RFLNA RNF138 SH2D5 PPP6R1 FBN2 ANXA1 CARD11 LAMTOR5 CDK3 KPNA6 PRKDC IRS1 PRDM14 PTPN3 BRPF1 SAT1 RANBP6 YY1 GLRX3 RPL27 BAG1 FBLN1 PTPA CDKN2C DDX47 PIK3CB ARHGEF12 CDH5 NSD3 RUVBL2 GSTM4 ESR1 RNF10 WDR59 TRIM5 NAGK ZFYVE9 TXLNG MCM5 LTBP4 SOCS2 PPA1 RELA CALM3 PLK4 RACK1 APOB PNP STAT5A PTPN1 ARHGAP20 COX17 SOCS1 GLI3 PTPRC MAP3K7 CASC3 RAI1 PRDM4 ANG CADPS2 ERBB2 SNRNP70 WDR33 PRKAA2 ARHGEF7 RFX1 IKZF3 ERRFI1 MET HTT NAP1L1 STAT2 USB1 CYP11A1 SAT2 CACYBP MYD88 CRKL CENPC RHOBTB2 HSPB1 SRC AJUBA FOS ITK ACTN4 MDFI MACROH2A1 ARHGDIB VPS72 SIRT2 KRT40 ATG5 FKBP1B CCL5 RALGDS UBE2D3 TGFBR1 CASP3 TLE5 TRIO ARL13B PREX1 C4BPA BCAS2 AGR3 EGLN1 TRIM42 PAXIP1 POLA2 EAF2 CTNNA1 NUDT4 GRB10 ARFRP1 TLN1 SIAH2 VWF BLNK MAPK1 SOCS4 PLEK PSAP HRK CCDC17 DICER1 KEAP1 ATP1A1 ETV1 TCL1A ERBB3 GOLGA2 PCK2 S100A14 MXD1 RXRA PAK1 RAC1 TRIM25 STK11IP RAB4A BTBD8 PML RECK WDR83 EHMT1 VCAM1 PRSS23 CSRP3 CLNK MCM10 RNF130 SOCS5 BCL2L11 SVEP1 TERF1 H3C1 SIAH1 DDX19A TSC22D4 HNRNPU FBXO3 THRB DOK5 KRT8 SMAD5 RBMX GTF2H3 TRAF6 TPSAB1 KTN1 NOTCH1 WSB1 RXRB MPHOSPH6 CCND2 CDK4 KAT2B PPM1A PHC2 QDPR HSPA1B STAT6 FOXH1 SH3GL3 ITGB2 TNS3 HAUS1 RALA BCR TM9SF2 HIF1A PPP2R2D PTPRJ RCN2 NEK6 SKP1 ANXA6 ANLN MLF2 MAP3K20 ORC4 DOCK2 STK11 BMX DPP3 SH3BP2 GATAD2B GRB7 AR PIK3R2 PPP6R3 NXT2 MYC PSMC3IP ZC3HC1 DVL2 MTCH2 MNAT1 SH2D1B PPP5C CAPNS1 RNF43 CCDC88A ODF2L CTSK ARHGAP33 RASD2 H2AC4 GAPDH STAT3 CEBPB RPS9 MBD1 ARRB1 PTPRK PSMD2 MED1 KHDRBS1 DNAJC7 DIAPH1 SH2D3A RNF14 TBC1D1 KDM1A LRIF1 FCAMR ARAF ZNF24 NUAK2 MAD2L1BP PLD3 TRIP6 XPO5 TTC9B HNRNPL PSMD11 BTBD2 SH2D2A PPARD ASF1B RAP1B SNX31 RAD51 C6orf47 PPP2R1A FEN1 HACE1 YWHAZ RIF1 NEDD9 ADGRB1 APP IHO1 SECISBP2L THRSP GCC1 PGR IL13RA2 PDGFRA UHRF2 GTF2H2C EGFR AKT1 CIT SLC25A6 CDK6 SNCB PSAT1 TXN PPP2R3A CIC KDM2A XPO7 NUDCD3 NEDD4 BLZF1 H3-4 ERCC2 COP1 FAM161B KPNA4 CTNNA2 BAP1 SMARCC1 NCF2 U2AF1 ATF3 CD59 CDK12 H3-3A RPS27A DLG3 ATM PTPRB PTPRZ1 DOCK8 CCNB1 SNUPN ANAPC2 SEZ6L2 STK4 VHL USP21 BAX SAV1 CHUK CYP17A1 ZBED5 SFPQ BLID AURKA PTPN6 ZNF8 DKK3 MYL6 KMT2B ADH6 VBP1 RAB2B APOA1 TRRAP BAK1 NOXA1 DYNLL1 RPN2 FBXO25 TNIP2 GADD45A SUZ12 CHEK2 NFE2L2 DYNC1H1 ZNF41 ID2 RIPOR2 IKBKG STX5 TUBB ABL1 ARL8B TSSK3 MTCH1 DCP1A CASP7 SOX12 TRIM31 BRCA2 RTN3 IL1RAP RCHY1 SHC1 ATRX STK3 MAGED1 FGFR1 GPX2 TAB1 GLCE ILKAP GK MTUS2 IRF4 SP1 UBE2L3 CAD PIK3R1 MUC1 HSPA8 CLCN6 LINGO1 ATP1B1 OS9 ERCC3 TGM2 DNMT1 MXD4 EEA1 HOXB13 MAPK9 ATR DCAF6 ATF4 EIF3L PPARG MAPRE1 HMG20A EPAS1 COMMD1 IL3RA NOS2 WNK1 TRIM33 TCF4 HDAC1 RBM39 SHD ANK3 H4C1 ZNF251 AURKB ELOB SAP130 FCHO1 MAPK8 ACAT2 ARL6IP1 FGD6 CASK FH ATF7IP AFDN USP13 CPSF7 DECR2 PTK2 BLM ATP5F1C ZNHIT6 CUL5 CREBBP SPOP SUPT16H FKBP4 GGA1 RFWD3 HLA-A DAB1 DDIT3 STUB1 HOXC6 THAP8 ASF1A CEP126 TRIM43 YES1 PTPRO PRKCA STIP1 TUBA1A UBE2E3 PLG SERPINB5 PSME2 CDK1 PIAS1 WAC DZIP3 MAPK8IP1 SMN1 TPSB2 TUFM PBK CDC45 BLMH TDG BRCA1 PRKCE FBXW7 FLNA IPO13 CCDC85B IRS4 POLD2 TNS2 CTPS2 VAV3 DUT DOK6 GREB1 TLE4 PKIA GPNMB ZNF133 GPSM3 PAPOLA DAPP1 PSG2 RAB25 EIF1AX UBE4B KLK7 VPS18 DDX5 MGA TRIM27 UBQLN4 RPS20 TCF7L2 FOXA1 PPP1R13L C1R SETD1A ACVR1 NR1I2 PROX1 MAPK12 GNPDA1 CAMLG DNMT3A CXCL1 DPPA2 ROCK1 PSMC5 JTB E2F5 NCOR1 ZCCHC14 FANCL PA2G4 PRMT8 UBC POLR2G LCP2 TNFSF11 PMF1 BCL2L1 LSM8 MEX3B SRI NAT8 PEX19 IPO4 THEM4 PIK3CA HDAC6 RBBP7 PRKN PLCG2 UBQLN1 IL24 PLIN3 IKBKB PAPPA2 LTBP3 PRMT6 KLHDC2 MAFG CBLL1 SHPRH SOS2 RHEBL1 BANP PAFAH1B2 PAFAH1B3 DAO GSK3A BRINP1 PPP1R12C KDM5A FBXO34 UQCRC1 HUWE1 ATP6V1G1 PROC CDK2 SH3GL2 H2AC20 RABEP1 LBP PDCD5 CHRD RAP1GDS1 CUX1 SULT2A1 ARHGAP1 MAP3K1 RBBP4 MTF2 SETD2 SOCS3 RGS3 GIT2 DNMT3B ZBTB3 UNC45B CCNB1IP1 IRAK2 COPS6 DOK1 DYRK1B TRIM2 TNS4 SERTAD1 AP2A1 H2BC21 THPO FKBPL GOPC RIN2 S100A8 FXYD6 CDC5L SHC3 KIT PAPPA BMI1 ARL4D PAK2 AXIN2 FOXO3 CACNA1A KAT8 PHF23 MAPKBP1 GRAP2 CAB39 DDX50 KIF1A PPP1CA NUMBL RCC1 UHMK1 KPNA3 ARL5A LAMA4 BCKDK DDX54 WDR97 HSP90AA1 MAGEB18 PSG9 PROCR SCAMP1 LAMP1 COG5 RABAC1 MAGI1 MLF1 MAPT CHEK1 PLEKHF2 FGR GSK3B RHEB NCK1 RBBP8 CDK9 SMARCA4 NDN RADIL CSNK2B ARAP1 BCL9 NCOR2 APBB2 TINAGL1 ATXN1 RASA1 PAX5 ACVR1B LPAR1 NCOA6 KLK9 RIT1 PPP2R5D DNAJB11 ATF2 PTPN22 SKIC8 SH3RF1 ZNF329 PRPF40A SCGB3A1 EIF2S2 USH1C BTK ARHGEF9 OCLN SHB STRADB EPRS1 PCDHA4 BCAR3 CDH2 ARHGEF11 MAD2L1 HMGN1 OSGIN1 HPS6 PARP1 TOPORS PRKAG1 CDKN1B RHOG RAB6B WWP1 CSN2 THRA BLK NCK2 PDCD6IP CDKN1A CDAN1 TCEAL2 CAV2 TSNAX LYPD3 CEBPD SHC4 AP2B1 TAX1BP3 SIN3A CDH1 NR3C1 HDLBP CDC42 CHN2 STK35 RAF1 CDC7 CANT1 SELENOP SH2B1 HSPA4 DIRAS3 DENND2B WSB2 ACTB NCOA2 TBL1X MAFK HINFP CDC25C ZEB2 BMPR2 SUMO1 ID3 NUCB2 APEX1 TLR4 SFN FGFR3 AHR BMP1 PDK1 TRAP1 TDRD7 NR5A2 ORC5 ARFIP2

Column: supp_gr.275437.121_Supplementary_Table_3.xlsx-Hotspot-unaffected_network-Gene
Caption: Supplemental Material
Genes (2417): ABLIM1 GPATCH2L KLF1 AMFR FGF21 GSN SETDB1 SLAMF1 H1-2 ZNF207 ANXA7 SPATC1L AP2B1 SNRPG PLAGL1 SF3A1 FOXH1 FAM107A CST6 FBXO44 LUM KHDC4 RTP5 KIF5B PDGFC TRAF7 BATF2 HDAC3 BRWD1 PRPF38A RNF126 KRT15 IQCE CHAF1A IRF3 LRP5 ADAMTSL4 RPL15 SPSB1 COPS5 SMARCB1 NACAD TP53BP2 BFAR GIGYF2 SDHA HSP90AB1 GDF9 POLE HSP90AA1 KRT14 BAP1 CD33 KLC2 HNRNPC BEND7 NR5A2 MKRN3 ASH2L TP53BP1 HNRNPM MED4 TXNIP ERRFI1 NR5A1 KPNB1 ST14 BCAP31 DCUN1D1 ANAPC5 NR1H2 PPP2R2B VTA1 SH2D2A MORF4L1 UHRF2 SKP2 LMO3 TAB1 CHAF1B HSPB7 BICRA TRIM17 SNRPD3 ABL2 AMPH THRSP COL4A5 YWHAZ PSMA3 MTA3 SRC DST ATP5F1B IKBKG TUBB2A RPS2 PAQR7 PSMC2 JUNB DIRAS3 CREB1 GADD45G MAFG GNG7 UBE2N ANP32B PPP1R13B JAG1 TBC1D15 B2M RANBP9 DYRK4 PRDX1 ZNF829 CNOT3 TGFA PANK3 FOXJ1 PRPF3 DSCAML1 LNX2 CBY2 CDCA7L RPIA RPL12 NDUFB9 RUNX1 CSNK1G1 RRAS2 RPAP3 RBM14 PDGFB CCND2 TRIM37 CPTP TALDO1 ARL5A APBB3 IKBKB UCHL1 HMBOX1 DKK3 ARAF NR1H3 CD28 NSD2 PCBP1 BRD3 MTA2 UQCRFS1 RBPMS TRIM25 RAD51B NUCB2 SOAT2 SUMO1 KRTAP10-8 PCNX4 MAP3K20 CACNA1A RB1CC1 MTIF3 PRPF4 PHACTR2 RPS6KA3 FGFR1 SIPA1 BRIX1 SORBS3 PHF1 CDC45 CSK ZAP70 PRR20C UBE2E3 DGCR6 IRAK4 H2AZ1 CEP72 CLIC1 MAP2K1 PGD AKAP6 LASP1 MPP3 GADD45A IRAK1 SLC25A4 RAI1 CD4 PSEN2 MEF2A MAGEA11 MUL1 DAPK2 ERG TRIM35 RGL2 SP100 TLK1 SDCBP YWHAG H3-4 KDR RNF166 GTF3C5 TTPAL C4BPA LAMB2 NUP153 AKAP9 POM121C SPDYA TEKT4 SMAD9 MAP2K7 GTPBP3 POMK RIPPLY2 TGFB1 DYRK2 ATG16L1 SUMO3 RHEB STUB1 IRF4 SYK SERPINA4 LCK COX6C CCNI BCL10 LDOC1 NDEL1 YWHAH PABPC1 BEX2 CRY2 EFS FBXO3 AMER1 UBE2D4 TLK2 DTNA TRIM54 DUSP15 SPRY1 AK4 HAT1 GMCL1 KRT38 NACA NOL12 TTC27 ARHGAP1 TRIM22 DPPA4 SH2D4A RNF138 ZBTB47 TNIK THOP1 RPS13 ERCC2 ACVR1 DNAJB5 PCDHA10 NMI CSNK1D NAA20 LMNA TRIM23 CCNDBP1 SHMT1 KAT7 SIAH1 AHSG KRT40 OGDH CELSR1 CELF3 FES BRAF SERPINB5 NKD2 NOL3 HNRNPAB STAP1 ZHX1 GP6 TRAF2 FOXO1 HOXC11 ZNF557 MAD2L2 XPNPEP1 ENAH C4A PTPRG DZIP3 EXT2 SAT1 PLEK CASP10 PAK2 DDB1 KAT2A KIF1A CYP11A1 CDC5L AK8 SSBP3 TXK CXCL2 TOMM20 LMX1B DLGAP2 CCND1 RBPJ TUBG1 RING1 CDH5 PSMD2 ATXN3 GOLPH3 CSDE1 PIAS4 RIPOR2 TCTA ERBIN KCNK18 POLR1H MAPKAPK2 USP2 TSPYL4 NUDT21 PSMC5 RAF1 MED21 LIMS4 HDAC2 TNFAIP1 MDC1 NREP SLC27A5 NMRK2 RHOXF2 NR1I3 PRKAB2 FLNC CDKN1B RNF150 BHLHE40 UBXN1 FTL CHERP SQSTM1 TOP2B SNW1 AGR3 SPRED1 YES1 TBC1D22B TINF2 NEDD4L COBL MCM2 AURKB PSEN1 MAN2A2 JAK1 METTL3 CCDC146 CDK12 DEPTOR PHC2 FHL3 ITGB1BP2 SLC25A6 SF1 STAG1 CENPB SESN2 UNC119 PTBP2 PLP1 AURKA GFI1B MED17 KIF9 ARID1B BNIP3L KMT2A MIB1 ATR PLK4 KRT20 MZF1 CELF2 KXD1 VDR PDHA1 RCC1 ADAMTS2 HOMER3 VCAM1 CHD6 AKT3 ZC2HC1C TXNDC11 STK11 TBX2 MATR3 MARK4 EMD PHF19 POLR2A PLCG2 KRTAP12-1 WRN ATN1 PPP2R2D KRT13 HCK MEPE STK3 LRATD2 RAD52 MYO18A TBXA2R CLASP2 KLHL23 NUP62 SSR1 NR1I2 RALBP1 SNRPA1 PLEKHJ1 SOX2 POLR1B ANLN EPHA7 STAT3 SNRNP70 MYLK POLE2 NUP205 TRAF6 TBX3 CSNK1A1 PRPF19 TCERG1 NCKAP5L KRTAP10-3 UBE2D1 ARHGAP31 NELFCD DLG1 BCCIP RICTOR KAT8 TKTL2 NCOA1 FKBP8 QDPR RWDD2B NGFR CORO1A CEBPE NFYC BCL2 ZNF691 CYP2E1 EIF4E CRCT1 ZNF135 TNFRSF10A LZTS2 INMT ZCWPW2 OSGEP SDHB MBD3 LLPH GPKOW OSGIN1 FASTKD4 MPPED2 PCNA PYGL TRAF1 E2F6 CBFA2T2 GLYAT ALOX5 ZNF281 NDUFV1 VPS37C GLCE GAB1 SHANK2 MYBBP1A ZNRD2 FANCG IFIT3 ATG13 HEYL CRMP1 PLRG1 UBE4A HDAC11 RPA3 CRK IRF1 MT-ND2 IRS1 RIPK1 GAB2 TTC32 RASA4 CMTM6 SPI1 UBQLN4 CCT7 PEX5 COP1 S100A3 SNRPF FH MAP2K2 VAV1 SPSB2 FGFR2 TCAP SIL1 FGF7 ZMAT2 NUP98 RBBP5 ABCF3 KLK9 NT5C3A TM4SF19 CDK1 DHRS4 MKRN1 KLK7 PAICS SIRT6 RNF4 PPM1D MYO3A SNIP1 RABGAP1 ASF1B MED13 CARD10 S100A9 NME1 RBBP4 HABP4 PSMA4 FKBPL PRSS23 ILKAP METTL21C CRNKL1 ANKEF1 MED6 TRA2B ADH5 MYZAP RBX1 DLAT LIMS1 SMARCC1 LPXN AIP ENO1 PRSS50 FAM110A MAP2K3 NAA10 PHF5A TCF20 UQCRB ACVRL1 SEPTIN9 ARHGAP15 ARHGEF7 RNF2 PAWR RNF25 SKI DLX4 TOLLIP TRIM55 RARG NRG1 HDAC1 ZNF649 NAV3 MAFK COG4 ELK1 APOA5 FLI1 TPD52L3 GIPC2 DISC1 MLST8 PPP3CC NUAK2 CDC7 MAPK8IP1 PSME1 PCED1B CNKSR1 VRK1 MAP4K1 TFIP11 TCP1 FUBP1 MED24 NRBP1 SRPK1 KRTAP12-2 KLRG1 AP1M1 PSMC3IP APPBP2 GNPTAB CD79B UFM1 WTAP SAFB NEDD8 RPL10L SMN1 MYH10 DAB2 USP4 ST6GALNAC2 DYNLL2 PACSIN1 HLF ZBTB3 PPIG NDUFS2 APPL2 LYPD3 SPTBN2 SNAPC5 PCGF5 CDC37 SNU13 THOC7 KLHL11 ASL AXL DCAF12 IPO11 BCAR3 KDM6A KATNBL1 DNAJA3 PDGFA HOXC6 MAP3K3 PLXNB3 ABL1 TLR5 GLRX3 AHCTF1 NCOA6 BCR PLK2 NCK2 LRSAM1 CTTN NUDCD3 RPLP0 MYC SELENOP RAB3B HSPB1 UBA3 CDAN1 UBE2O NUCB1 ELOC CLNS1A ZBTB16 FBXW5 HSD11B1 POLDIP2 CACYBP ZBTB22 MKKS SUPT5H FBXO4 NHERF1 APMAP U2AF1 RBM41 CCDC6 IGF1 RNF43 CTBP1 BARD1 NOS3 RHOJ SIRT1 RXRB CAMKK2 EPX FAM124B TRIM27 BLNK ASXL1 TNFRSF1A SMARCA4 MED13L KLHL2 EXOC6 PPP2R5E VPS45 ZNF830 CPE PPP2R5C KIZ LUC7L2 TTC14 GNA13 ANKS1B EFNB1 RAB25 ECT2 CEP57 ACTL6A PDK3 CCNE2 CAPNS1 IRS2 FADD CFTR SETD7 INPPL1 ID3 SIRT2 POM121 FGB TTC1 DAG1 AMOTL2 SPOP WASHC3 ASAP1 DTX3 PLCB2 RBM23 CIRSR UBC BCL2L1 NOVA1 FANCD2 ESR1 MKNK1 FAM81B PEA15 MAP2K4 TCL1B ULBP2 RXRA TLE5 ANAPC11 ETV7 PIM1 HSPBAP1 PPFIA1 BCL2L10 MDM2 BMI1 CD22 ACTB STN1 ANKS1A EIF4E2 NOXO1 NKAP SSX2IP SORBS1 LSM7 RPL27A PDIA6 RASSF1 ID4 JAK3 HSH2D CCL14 HOOK2 BCL2L2 CDC20 BACH2 FBXW7 CCDC14 PTPN3 ZNF821 ITFG1 BATF ATP6V1H DUSP3 MYH11 TGFBR2 EIF3K RFC1 ARMC7 CRKL EIF3F PRPF40A HGH1 RUNX1T1 NEDD9 KRT5 KCTD9 SDSL ATP6V1B2 CTBP2 HADHB ZNRF1 STC2 NOL4 PSAP CDK8 TOB1 IL22RA1 NEK11 UBE3A SMURF1 ATP5F1C SFR1 SP3 DOK2 SHB EXOSC4 ARIH2 PHLPP1 PTPN1 EXOSC10 KMT2B YAE1 XPO6 RAC1 OSR1 SMAD7 CRY1 ATF2 ID2 DTL CTCF ADRB1 ORM1 PDLIM2 CRBN VEPH1 SAMD8 DRAP1 RBM4 ATP6V1A KAT5 NCKAP5 FLNA UBE2D2 BLK CASP8AP2 STK16 RELA UROD MED30 AP1B1 UBD IMMT PIK3CB RAN KPNA5 RAD51D ZW10 LRP1 STRN HDGF PHLPP2 TRIM21 PPP2CA LLGL1 IL2RB IPO4 DDX24 C6 ARID2 GPD1 RPA2 NFIC RGS19 ACTN4 STAB1 PLAUR CUL1 RPL5 FGF14 SAP30BP PLIN4 RALGDS GCGR MAP3K5 RBL1 GCC1 SNRNP200 DNMT1 TERF2IP CAST UFL1 ESRRA ZMAT4 TNPO2 MSH2 FAM90A1 PDE6D ZHX3 SNCAIP SLC29A1 PRG2 SCNM1 EPAS1 KMT2C ATP6V1D ARHGDIA BCL2L11 CASK TGFBRAP1 BCAS3 TSPOAP1 ENC1 RPTOR PDLIM7 AIMP2 KATNB1 ATF5 TOP2A IRF7 TLE1 AFDN GATAD2A MAP3K8 SUV39H1 SH2B2 MARCHF7 GET4 FLT3 DNAJB6 POLR3GL CBX8 FRS2 RPL13 TGFBR1 RNF114 SNX8 LDLRAD1 NEK6 BUB3 TUBB ATP6V1E1 TGFB1I1 PRDX6 CCDC121 MAGOH UBE2L6 RAD50 TROAP ARL16 UBE2E1 HPD VAV3 WDR33 PSMB6 SMAD5 SUCLG2 NOSTRIN ASB8 SLC35F6 CDH13 RNPS1 RPS8 UBE2W PDHB VAV2 UGP2 SERBP1 PECAM1 DIS3 KCTD6 TRIM32 CA8 BLZF1 TCF4 ASCC2 SCG2 COG5 ERBB4 EXOC5 GPX2 ITSN1 FN1 EXOSC2 TPR CTSD FBLIM1 LPL PIAS2 RCAN2 UBR1 TNS3 CLEC3B RAP2A JUN CPNE6 NUP54 PPP1R7 CALR UBE2Z ZNF106 EFHC2 U2SURP RPL24 TPM1 ZNF267 PRKD1 EZH2 USHBP1 MAP1LC3B PIK3C2B MED16 KANSL1 NCOA4 DYDC1 HEXIM2 IDH2 KLHL1 PDCD1 TIRAP FBF1 HOXA1 GSE1 CCAR1 RPLP1 LIG3 FGR IGSF21 HR PPP2R1A SREK1IP1 SMARCE1 CSAD RARA POLE3 STAT6 RAB33B ALAS1 EIF4EBP1 ARHGEF11 ALK EIF4A1 ZNF226 RPL3 CLK2 RCOR3 TADA2A MED31 SKIC8 TRIM65 SF3A3 ZNF512B CYP17A1 FOXO3 PLEKHB1 MED8 STK35 ZNF431 ANGPTL4 FKBP3 HDAC4 WIF1 RPL18 MLF1 PCBD1 KLF15 SUPT7L GABBR1 KRTAP5-9 RNF113A WNT7B CHEK1 PTPRS GCKR TLR2 KLK5 VPS39 NAT2 VPS51 ADGRL1 SPSB4 PTK2 CALM1 MID1 DLG4 BNIP3 ATPAF2 PTPRJ GATA1 RANBP2 RGN SGSM2 SHC4 IKZF1 CABP4 FAM9B PKM PSMD1 LCE3C AMPD1 EBI3 MAPRE3 ARG2 MAP3K13 BCOR ENG PTK6 PAK3 USP7 UBQLN1 CSTF2 FASN ZKSCAN7 MEF2C LAMTOR4 DEAF1 CLDN3 BLMH CDC73 SRSF2 F10 NEFL CEP55 PYGM PPP3CA SKAP2 CEP63 GSDME U2AF2 PNISR KIAA1328 NFKBIZ ADIPOR1 RNF167 GLYCTK DBN1 GTF2F1 RIMS1 CAPZB TUBA4A CNDP2 KIF15 SOCS5 COPS6 SLC27A2 SS18 PALM2AKAP2 MLH1 CCNE1 TULP4 TCF12 CYTH2 NDE1 SF3B5 CCT8 KNSTRN NR2F1 DTNBP1 RPL8 MYT1L CHIC2 TSC22D4 UTP14C TEX11 ING4 RHOBTB2 NHLH1 NOC4L EWSR1 RBCK1 KLHL5 SMARCA5 NR3C1 ANGPT2 SNTG1 AMOT FBXO34 FRA10AC1 GKAP1 CLDN1 GREB1 CEBPA XRCC6 CKAP5 TTC19 CIB3 BID GRB7 POLE4 SCAF11 SNRPB ALKBH3 ERBB2 TFPT MT-ND4 ASF1A GPRIN2 KCTD13 TRIM8 IFNAR1 KDM1A DDX28 PIH1D2 MAPK8 RASD2 BUD31 CDK5RAP2 GNB2 RNF181 CFLAR STRN3 DBP HMGXB3 CISH PRAME TNFSF13 TRIM15 MARCHF10 RIBC1 KSR1 COX6B2 PAM16 DCTN1 POLR2G GABPB1 APOBEC3G PTPN6 GNL3 SLC23A1 CEP57L1 SNRPD2 NR4A1 CHD3 DNAJB1 ZBTB7A ITGB1 FECH STATH BYSL RCVRN UBE2K ORC4 POU2AF1 RPS6KB1 KRT18 FAM161A MYOD1 EFEMP2 CYSLTR2 EPSTI1 RRAS CYP2J2 DDIT4 BMPR2 MAPK9 KLHL3 DDX39B AKT1S1 GCN1 KHDRBS1 TSC2 HEY1 SNRPE WWP2 CIZ1 IMPA2 NTAQ1 SLC25A11 TNS4 TDP2 RBM48 MAPT SPTBN1 RHOA RIN3 CUL5 KRT19 MMS22L BATF3 RPS7 RIC8A TNFRSF14 RAPGEF1 FAS ARL6IP4 ISCU IFNLR1 MDFI PTPRC TNS2 LRIF1 GSK3B ULK1 SMARCD1 GOPC FYN TNS1 TRIM39 RIN1 CHUK IDH1 TAL1 MLF2 CDKL1 PHF8 CASP8 HNRNPH2 FOLR1 DDX5 SRCAP CDKN1A MALT1 LYN PPP4R3B ATOSA TP63 SHE TXNDC9 ERCC1 CRELD1 DUSP6 CCT6A GMNN SNRPD1 PTN RASL10B CDK7 ATAD2 PRKAA1 RHEBL1 MAP1LC3A RNF14 DTX1 MED12 BANP LAMA4 RAB38 WHR1 RUNX2 GOLGA2 STAT5B PCSK5 MED14 TBC1D23 CYSLTR1 GSTCD BAG4 IRAK2 SNX2 SH3BP5 TNFSF10 NELFB DYNLL1 PIK3R3 NAV2 ACTR1B DNAJB4 YWHAQ PLCG1 ABI3 HCLS1 RIF1 RNF115 NUDT3 DHX38 TUBB4A XIAP RAB1A ABHD16A STRADA CA2 TFCP2 FANCL CCT4 PRMT1 DTNB PRXL2B HRAS PAX2 GAPDH DNAJB11 PIK3R5 CDC42 PUF60 DCX HPS6 MET PBRM1 AEN CHGB OLIG2 EIF4G1 MEX3B RNF103 RANBP10 EIF4A2 RPL10A PPIL3 UBOX5 STAU1 CDC25A TNIP1 GNA11 ENO2 PPP4R2 NCK1 HGS SP110 ZNF697 PPP4C AGR2 LONP1 MACF1 CDC27 PRPF6 ZBTB1 OVGP1 NRSN2 RINT1 BAG6 HYPK SH3BP4 CSNK2A2 UBXN11 ATOSB NR0B2 MAF1 SPRY2 BAD HAUS1 CIC EXOSC9 IRAK3 CGA MPHOSPH6 TFF1 SCGB3A1 WDR7 PSMF1 AIRE NKX2-1 ENTR1 HIVEP1 MATK MED29 SF3B4 KIT EGF CD38 HNRNPLL GFAP EP300 C1QTNF9 NPRL2 PDPK1 RNF5 HOMEZ PIK3R1 CDK2AP2 TSC22D1 FKBP1B MAPRE1 ASB9 TPX2 RAD51 MAGI2 HGF LMO2 CDC6 MAPK8IP2 CITED2 LAMA3 ATP1A3 TTR PRDM14 GMEB1 GPSM3 SNRPC RPS20 BRPF3 SNAPIN UBE2H BCL6 PI4K2B ZDHHC17 TNFSF14 STMN1 TERT CERT1 SRPK2 RTKN2 CBFB YWHAB HMGA1 GPS2 RAB34 FLACC1 HSPH1 MYCBP PRCC RETREG2 GRN GATA2 A1BG AGTRAP VPS28 RNF38 PPP4R3A MRPS31 TXLNA KRT23 ANKRD17 RPRD1B UMPS METTL14 GMCL2 CCND3 LDB1 RPS3A STAT1 DDAH2 SART3 RHOBTB1 NOTCH2 POLR2M SIAH2 RUVBL1 BICD1 KIF26B SREBF1 MAPRE2 PRPF8 JAK2 ZNRF2 CREBBP ZMYND8 KRTAP10-7 SYNE1 TP73 SREBF2 ELOB RNF146 ARID3A MED27 RRH PNO1 CDK5 CCDC85B GZMB CCL5 CIB1 PIAS3 GRB10 TLR7 UTP3 CTSB ELP1 FHOD1 DVL3 PFKL ACP6 PFDN5 SEC31A FKBP1A MTA1 BMPR1B AGFG1 ELK3 UTP14A H3-3A TUBB3 NEK8 PCOLCE MTPN ATRX SNX20 PMF1 EPHB1 OGA RTKN HSD17B10 VANGL1 VARS2 DAZAP2 ZNRF4 RGS2 HMG20B MAPK7 GIT2 SLC27A6 HPX PPP2R2A FBP2 BEX1 GNB1 RPS6KA1 BTK PDE4DIP CXXC5 NUPR1 TK1 INSR SUGP1 TRIP6 KIF13A CHEK2 APPL1 ZFPM2 GNAS TAC3 SUZ12 LAMTOR1 NME7 GSC SH3KBP1 ZCCHC14 RBM39 IGF1R MRPL58 AKT1 CASP3 AKTIP CUL3 ACTN1 CASC3 DTX2 DIDO1 NUP214 ATXN1 CSPP1 EXPH5 POLR1C CAAP1 PTPRB SOCS2 FLT4 DOCK7 DUSP12 IFI35 CSNK2A1 IVNS1ABP SOS1 MAPK14 RIBC2 XPO1 NTMT1 IL13RA2 CEP76 TUBGCP4 SOCS6 CRELD2 CARD9 GNB5 HLA-DMB SHKBP1 IER3 ADAMTS10 FAF1 DOK1 SSX3 KMT2D PTPRK PTPN11 ARK2C SYT17 EMX1 NCAM1 KRT31 PTPRO RGL1 NCOR2 SUMO2 ARL13B PPP2CB CBLB EEF1A2 HNRNPD ARFIP2 CAV3 SRSF4 CFDP1 SPEN UBE2I PRPSAP1 WSB1 USP11 PRMT6 WDFY3 CASP6 MOB4 IL6ST GSK3A IL24 ISL1 NSD3 CEP126 NBN KRT17 TNFRSF10B CYP4A11 NAP1L3 UBE2D3 PPP5C PTPN4 RAB6B DLGAP1 RCHY1 PDK1 OTUB1 TAF5L PRKCB RSRC2 CASP9 FAM50B CENPU FAM117B BAALC CDC42EP4 MLLT3 DUSP16 SYNJ2 CDH10 STRN4 PIN1 NAP1L5 SHANK3 TLR4 NEK2 TGOLN2 USP45 PSMD10 SKIL FASLG KIAA0408 CSH2 REL RBM10 ETV1 DOCK3 PLSCR1 SLA2 SRSF11 PINX1 CCNC PLXNB2 CDK19 APOE EPS8 TMEM147 A2M SYNE4 LGALS4 PDGFRB CNBP PPP1CA KRTAP10-9 AR CAMK1D CCDC87 PPT1 MRPL44 APLP2 SART1 FLNB ITIH1 RPS27A PLK1 SF3B3 GSPT1 SP1 HSPG2 RNF125 LAMC1 CCT5 DGKD ATF7 DACH1 UBE2C BLOC1S1 MED18 CUL2 OXSR1 RNF11 SMAD2 CRX NAT14 EXOSC8 PRMT5 DPF2 PLAU WDR73 EFTUD2 ZC4H2 RPA1 SMAD1 PAK5 ITIH5 RAB17 ASPSCR1 HOOK1 NRIP1 CLNK MED11 RPS6KA5 NAGK SGK1 UFD1 NUDCD1 SNCA CREB3L1 TSG101 RNF13 KPNA2 LTBP3 TENT5D MYO9A MYD88 H1-1 PDP1 SPIN1 DCAF1 NKIRAS1 CTNNA1 MAPK10 EGFR TIMM50 FBXO24 BMX NEB KLK15 SMAD3 SAP18 DAB1 SLC35A3 CHFR GRB2 CDK17 SF3B2 FLAD1 JMJD6 HP PINK1 CBX1 KASH5 HTT KAT6A GYG1 CD93 MAPK1 CEP44 PRPF31 STIP1 PUM3 NIPSNAP3A XRCC4 SERPINA5 MAD1L1 ABTB1 GRIN2A SHC2 RALY DUSP10 RSBN1L MRAS SLC24A1 SIRAL1 MAD2L1BP LAMTOR5 PDCD11 ARHGEF6 SUV39H2 PLCE1 PAXIP1 PMS2 CDC20B CSF1R CTLA4 CDK4 MESD MED1 UBE2L3 ATF3 NLK RPSA EXOSC1 FBN3 MYB RXRG SH2D1B BNIP2 MAPK6 CELF1 MARCHF3 CPAP MYCN APEX2 CUTC EXOSC7 GABRA3 SRSF6 PPFIA3 MBIP HNF1A TRMT2A PROCR FBXL12 CFL2 IL7R ABCC10 MORF4L2 CENPA KCTD17 MGRN1 SLC20A1 NFKBIA IL1R1 MED10 UHRF1 RPS14 TRIP13 BIRC3 MBD5 SS18L1 PYCR2 HIF1A MBTPS1 XRCC3 ERBB3 HSPA5 PSMB10 FER NUP37 LENG1 IKZF3 THSD7B SRRT PIK3CD TXN PGR CCNB2 P4HB ACADS EGLN1 CHN2 ZNF638 CNOT4 PARD6A SHC1 TMSB4X H2AX IL15RA SFN MRFAP1L1 CDK9 MAPKAP1 STX8 TUBB2B CHN1 SREK1 FRMD6 HNF4A CARD11 RB1 KLF11 ABCG5 ATF4 PDS5A RASL12 FAIM2 PIN4 CRP PRKCI AATF PHF20 NEFM NUP93 GNB3 PPL SDHAF2 BAG2 CCDC12 SH2D1A SMC1A GRB14 DLGAP3 CCNG1 MAP1S BIRC2 DCUN1D2 ECSIT KAT2B VPS13A DARS1 MFAP1 RASA1 BMF TOE1 CPNE2 DYNC1I1 DHX15 TRAF4 SERF2 PAK1 SDF4 ZNF655 CDH1 HNRNPK MNDA LNX1 MEOX2 EPC1 MCM3AP TERF2 MAPK3 MCM7 AMY2A RNF32 MYRIP BBC3 ANKRD11 RBBP8 CCAR2 ITGB3BP IL36RN SF3A2 CBX5 SMARCD2 ATP5IF1 MLX MID2 RACK1 TIMM44 HBP1 SOCS1 TFG PSMD11 PEBP1 ARRB1 FABP4 RNF20 RBM25 ZNF250 DOK3 SF3B1 SMAD4 ZNF8 DCAF6 DCUN1D4 CRYAB NEDD4 FEZ1 GHR TMED1 KEAP1 PFN2 LEPR CEP120 EXTL3 CCNT1 DAXX TCF3 SERTAD1 NRAS PCYT2 EFNA1 UBA52 PLEKHF2 STAG2 DCUN1D3 SUPT20H ZBTB48 TNIP2 SRSF3 PFDN1 ITK EEF1A1 UXT SMC3 PTBP1 BRCA2 CFAP20 DDX6 TDG VEGFA PAX6 AARSD1 NUFIP2 RNF185 PJA2 DLGAP4 GRAP2 APC NASP MCM10 GNAQ SNRPA WWOX RAB35 RASSF5 LZTR1 ING5 GIT1 PRRG4 MKNK2 DLX2 PRR5L RPS29 TRDMT1 UBB SOCS3 TSSK4 MCRIP2 KMT5B RLIM SNRPB2 NDUFA13 VPS37B GPRASP2 YBX1 POLR3C EEF1G ZFYVE9 IL12RB1 SMARCC2 ZBTB17 CDC25C ENKD1 SMARCA2 GOLGB1 RBM8A TGDS INKA1 TPM3 F13A1 TFCP2L1 PDIA2 CKS1B TASOR2 EVA1A CNOT9 UBE2U NDUFAB1 PHF23 DUSP23 EGLN3 TAF1 TANK INPP5K RASSF8 BECN1 CWF19L2 MXD1 CALCOCO2 YY1 SNX17 H4C1 DUSP9 BRD4 POLR2J2 MIA3 L3MBTL3 BCL2L12 CDK14 ACVR2A RPL6 AP2M1 RET RHOBTB3 ANP32A RHOD RMND5B FXR2 RHPN2 THRA STK25 POLR2D TSSK1B ASAP2 RAD51C BLID CSNK2B RITA1 SGF29 NCOA2 HDLBP RPL35 CSNK1E KCNIP3 THRB RPS27 PDCD5 TACC3 CYP2C8 PRR20A S100A8 OCLN SLC25A36 NAT8 CHTF18 VHL ITCH APBB1 BTBD2 PREB EHMT1 RHOH YWHAE KLHL12 CCDC90B RPL28 AMBP STYXL1 PPP4R1 RPL18A ZBED8L DMTN CBL ETV6 PSMA1 SLC16A9 MBP PML SMARCD3 MED19 GAK RNF130 PDXP RNF213 ARL4D APOL5 STK24 RSPRY1 DNMT3B WARS1 UBASH3B CSDC2 FGF12 TRRAP HOXD8 PSMC3 PTGES3 CSF2RA NXT2 FAM124A RHOG ZCCHC10 PCMT1 FFAR2 SH3YL1 FGFR4 HSPA8 CCNB1 TSPAN6 SPECC1L SKP1 MAP4K4 RBM42 WBP11 PCM1 EED RPL11 SH3BP2 SRSF1 SCGB2A2 PRKDC CASZ1 UNC45A TRIM36 SH2D3C CD2AP EIF3I RPS10 PPARG TXLNB SGTA COG6 GATA3 MAP4 MAP3K1 FANCA ATP6V1F DCUN1D5 REPS2 KRTAP4-12 PNKP PRKCA MYO6 CACNB4 MORC4 CBX4 NAV1 MED28 ARNT2 UPF2 FOXO4 RBM11 PAK6 USP21 DUSP1 INTS6L SHC3 FBXO30 FRK MRE11 ZMYM4 ANKZF1 ARIH1 FBXW11 GSTP1 VIM NOTCH1 ARID1A THAP1 UHMK1 TAF1D EGFL7 DCAF7 ITSN2 NUP42 MPZL1 MRC2 GC PALB2 TNNT1 S100A14 EIF6 TRAP1 PDGFRA MAL ASXL2 PHB1 WIZ ACTL6B RBM4B RAB13 EXOC4 RPS6KA6 TUBA1C IK PIK3CA QKI TWIST1 CREB3 H3C1 HIRA PPIA WFDC2 RPL29 PIK3R2 ESR2 BRCA1 ITIH4 PHAX TUBA1A CARM1 DDX21 EXOSC3 EIF2AK1 TSHZ3 MAST1 PICK1 BTBD10 STAT5A MCRS1 TTLL5 HESX1 ADHFE1 ATF7IP NCOA3 CGNL1 SOS2 EHMT2 LSM4 SPTAN1 CDK6 ATM SEC62 APLP1 CCDC33 RNF26 NUP58 RPL7A ARL15 COMMD3-BMI1 MTOR TONSL CSTA
